Paper: PMC5827780
Gene lists read by software from the paper's tables and supplementary files (Rummagene). Names were converted to human gene symbols, whatever the organism studied; row order is not kept.

Column: zjev-7-1438727.nxml--Unnamed_1
Caption: to the list of the top 25 proteins listed by Exocarta, as shown in **Table 1**  List of top 25 proteins from the Exocarta web site that were identified in EVs captured from cell-culture-conditioned media of MCF-10A, MCF-7 and MDA-MB-231 cellsGeneHSPA8CD9GAPDHACTBCD63CD81ANXA2ENO1HSP90AA1EEF1A1PKM2YWHAESDCBPPDCD6IPALBYWHAZEEF2ACTG1LDHAHSP90AB1ALDOAMSNANXA5PGK1CFL1
Genes (25): ACTB ACTG1 ALB ALDOA ANXA2 ANXA5 CD63 CD81 CD9 CFL1 EEF1A1 EEF2 ENO1 GAPDH HSP90AA1 HSP90AB1 HSPA8 LDHA MSN PDCD6IP PGK1 PKM SDCBP YWHAE YWHAZ
